Source: Rummagene, which extracts columns of genes from supplementary tables. Genes are given as human symbols even where the study used another organism, and not in the table's order.

Genes (20): AFF4, APBB2, APC, ARFGAP3, BRWD1, CD200, ETS1, FAM117B, HSD17B11, KLHL24, KLHL28, LTBP1, NEDD4, NR2C1, PDGFA, PLK2, PRKACB, RPP40, SLC36A4, THAP9
Column: bbaf733.nxml-Table_2-Target

Genes (20): AFF4, ANKRD28, APBB2, CD200, DTL, EGR1, ESRRG, FAM117B, HDAC9, KLF7, MAML3, MECOM, PARP1, RBFOX2, SLC39A8, SORL1, SSB, TCF7L1, THAP9, TRAF6
Column: bbaf733.nxml-Table_2-Target_1

Genes (20): AFF4, ASXL1, CDC7, HDAC9, HESX1, INSIG2, NFAT5, NFIA, POU2F1, RGPD2, RPP40, SLC39A8, TCF7L1, TFAP2A, THY1, TRAF6, TRAPPC8, YPEL5, ZFYVE16, ZNF142
Column: bbaf733.nxml-Table_2-Target_2

Genes (20): CNOT2, CTNNB1, DNMT3A, FOXJ3, FUBP3, GLUL, H3C10, HMGXB4, INTS12, KLF3, MLLT1, NOTCH2, PDIA6, PMS1, POLR2J, RAD54B, SERTAD2, SND1, TMF1, ZFHX3
Column: bbaf733.nxml-Table_3-Target

Genes (19): ASXL1, ATF7, CNOT8, COPS2, DCP1A, EIF4A2, GABBR1, GLUL, GSR, H2AC6, H2BC15, H4C12, INTS12, KLF13, MME, NOTCH2, ODC1, RBM14, SND1
Column: bbaf733.nxml-Table_3-Target_1

Genes (19): BRCA2, CALU, CNOT2, DCP1A, GABBR1, GLS, H2AC6, ING1, LDB1, MED12, NANOG, NFE2L1, NRF1, POU2F1, POU5F1, SFI1, SMARCD1, SOCS2, TCF12
Column: bbaf733.nxml-Table_3-Target_2

Paper: PMC12814975
